Paper: PMC1929144
Source: Rummagene, which extracts columns of genes from supplementary tables. Genes are given as human symbols even where the study used another organism, and not in the table's order.

Column: gb-2007-8-5-r83.nxml--Factor_name
Caption: The results of the DDM-MDS analysis are shown in Figure **3**  TFBSs associated with differential up-regulation of p53 target genesP300GATA-1C/EBPAP3GATA-2HNF4CDP CR3STAT6STAT5AmyogeninPOU1F1STATGEN_INITTF-1OctHMG IYcapMyoDFALZE2AIRFFOXD3HNF-3alphaE47Barbie boxHNF-3betaHOXA3HNF-3STAT4
Genes (14): TRIM63, HNF4A, POU1F1, TCF3, FOXM1, SOAT1, GATA1, STAT5A, BPTF, HOXA3, MYOG, STAT4, FOXD3, STAT6
